Paper: PMC7462818
Gene lists read by software from the paper's tables and supplementary files (Rummagene). Names were converted to human gene symbols, whatever the organism studied; row order is not kept.

Column: jbc-23-373-s004.xls-jbc-23-373-s004-Unnamed_2
Caption: in 30 out of 31 C1 samples and 12 out of 25 C2 samples (**Supplementary Table 4**)  Supplementary Table 4Identified somatic mutations from 87 samples
Genes (151): ERCC4 ERBB2 CCN6 H3C7 IL7R H1-2 SPTA1 HSD3B1 PTPRD ERCC3 CDK8 ARAF ROS1 NF1 RNF43 RET ABRAXAS1 KDM6A KDR AR KMT2D PIK3CG JAK2 SMARCD1 MAP3K1 TET1 RB1 FGFR3 BRCA1 NOTCH1 FAT1 EZH2 GATA2 GLI1 BRCA2 CIC PAK5 IRS1 PARP3 POLD1 NOTCH2 AURKB ARID2 TENT5C SMAD2 PIK3CA BRIP1 SOX10 FOXO1 PALB2 HNF1A CCND3 PRKCI RAD21 GRIN2A DNMT1 DAXX SDHA MSH6 HLA-B RPS6KA4 NOTCH4 ARID5B ATRX SOS1 EPAS1 PRKN INPPL1 PRDM14 ETV1 DIS3 HRAS KMT2A MYC PTCH1 E2F3 NCOR1 ERCC5 MST1 ZFHX3 CD276 MSH3 PIK3C2B FGFR4 CHD4 MDC1 KRAS JAK1 PPP4R2 MUTYH RANBP2 EGFR TNFRSF14 FBXW7 PDGFRA CDKN1A CYLD NSD1 SNCAIP H3-5 CARD11 TET2 GNAS PMS2 BCORL1 PIK3R1 PDGFRB TP53 SPEN ABL1 PHOX2B GNAQ CSF1R ATR TP63 BMPR1A RUNX1 TCF7L2 RECQL4 DOT1L PIK3C2G ERBB3 BLM BRAF FANCD2 KMT2C LATS2 CBFB TP53BP1 NOTCH3 SMARCB1 EPHB1 EIF4A2 HSP90AA1 NPM1 TOP2A MITF CHEK2 KMT2B DNMT3A IRS2 FOXA1 CD70 KAT6A RAD51B LTK CEBPA ALK GATA3 ATM PTPN11

Column: jbc-23-373-s001.xls-jbc-23-373-s001-Supplementary_Table_1_The_list_of_genes_detected_in_this_study
Caption: number variants (CNVs). The list of genes detected in this study is presented in **Supplementary Table 1**  Supplementary Table 1The list of genes detected in this study
Genes (721): LRP1B FAT1 MDM2 ERBB2 HLA-A WWTR1 MSI2 FOXP1 H3C12 KDM5A SETD2 CD274 STK38L PIK3R1 SLIT2 SPEN TENT5C SH2D1A GATA4 CDC73 RAB35 MKNK1 JAZF1 BCL2L11 MDC1 MCL1 DCUN1D1 TRAF2 RAD51B UPF1 BUB3 FYN CDKN2A CBFB RXRA VEGFA FH PPRC1 CASP8 ZFHX3 PMAIP1 EML4 KEAP1 PGR ID3 TMPRSS2 CBR3 ERCC4 MAPKAP1 URI1 CIC GSK3B CTLA4 TP63 SMAD2 ESR1 EPAS1 IGF1 TIAL1 SMO PDK1 CYSLTR2 SPOP CASP7 CDK12 BCL6 PARP3 ABCA9 LZTR1 STAT5B CD22 JAK2 DDR2 ERF PIK3CA ERG KDM5C RRAS TPMT CYP17A1 BNIP2 IDH1 MSH6 KMT5A NTHL1 PRSS1 MSH2 CHEK1 SDHAF2 KPNB1 HLA-B STAG2 CYP2C8 MYOD1 KRT26 PTPRT H1-2 PHTF1 KLHL6 NTRK3 DNMT3A DNMT1 INPP4A KMT2A ARID1A ASXL1 THOC1 CFTR SOX17 CD44 NSD1 GATA3 HRAS DHFR PMS1 AKT2 ICE2 BTG2 PLK2 RAD21 NEGR1 NRAS TAF1 FGF23 MST1 FANCC CDK6 TCF4 RAD54L RSPO2 ERBB4 RPTOR EGFR PALB2 GALNT14 PPP2R2A PTEN BCL2 MSI1 PRKD1 KEL DNAH7 IL6 MAP3K1 TTC3 MTOR ETV4 ACVR1 SDHA MSH3 SMARCB1 RHEB H3C8 ARV1 CDC42 VTCN1 SDHB MRE11 HOXB13 TIPARP FANCA YAP1 SMARCD1 HAPLN1 YES1 EP300 PBX1 GALNT12 MST1R HSF2BP SUZ12 BAP1 FOXL2 U2AF1 FDPS RHOA DENND1C ZBTB2 RAC2 CDKN2B CDK8 ARFRP1 MGST2 ALK FGF3 MED12 PTPRS GNAS ICOSLG APOE TARBP1 WBP11 NFIB PRKCI ARID5B LATS2 EZR MAP3K14 AGO2 TYMS TERT KMT2B H3C1 MTTP SOX9 HGF INHBA FGF4 SUFU PPARG H3C3 CD79A ABCC5 MET IGF1R PIK3C3 SUCLG2 EZH1 GNA13 TNFRSF14 EPHA5 MAPK3 ABL2 ABRAXAS1 KAT6A KMT2C MAP3K13 BRD4 PRPF8 SHB HNF1A PIK3CB KIF5B TOP1 SLC60A2 ERCC2 SOX2 CNOT1 LYN SNTG1 RIT1 NSD2 AURKA H3C4 H3C7 PDGFRA KIAA1549 PDCD1 PAX8 ERCC1 MKLN1 TSC2 FLT1 HSP90AA1 MTAP FLT4 PNRC1 RRAGC H3C11 TBX3 ETV1 ABCB1 CDCP2 RAD51 MYCN STAMBP BIRC3 RRAS2 TCF7L2 SPTA1 MUTYH FGFR3 NDRG1 BBC3 EIF4E EPHB4 EWSR1 GRM3 FBXW7 TCF3 NOTCH2 FGF14 NFKBIA IRS2 BRCA1 TNFAIP3 PAK3 PRKAR1A PLCG2 XPO1 PIM1 EZH2 H3-3B ATM CHD4 SDC4 IRF4 PCNX4 H3C14 RET NF1 SPAG9 TGFBR2 ACVR1B RAD51D EIF4A2 FLI1 CCN6 DSCAM CDK4 WHR1 JAK1 TET2 IFT70A PIK3C2G EIF1AX SLC29A4 ALOX12B DDR1 CEP43 SMAD3 CYP19A1 SRC GRIN2A CTNNA1 MAPK1 HNRNPH1 ZNF2 PDCD1LG2 CEBPA CYP1B1 MAX TAP1 FLT3 PPM1D RUNX1 UGT2B4 CXCR4 CCDC138 FUS FOXO1 SGIP1 SLC29A1 ADH1B REL FAS TET1 SRSF2 PIK3C2B ERRFI1 SOCS1 RAD51C DPYD DOT1L WWP1 DYNC2H1 AR BCL2L2 TP53 ZNF217 EPHB1 DNAJB1 NUP93 NR4A3 ASAP2 CYP2D6 SMYD3 NOTCH4 POLD1 CENPA PARP2 MITF ABCC3 STAT3 PIK3CD NPM1 CSF1R INSR RNF43 BARD1 ERBB3 QKI JUN H3C2 STAT5A SMARCA4 RECQL4 IFNGR1 SDHD BUB1 TGFBR1 TPM3 H3-5 E2F3 SLIT1 FGFR1 AURKB PRDM1 NAA25 CRKL ATIC TEC MYD88 IDH2 RB1 EMSY MAGI2 PDPK1 MAP4K3 LSM3 RASA1 PTPRO NOTCH3 TM9SF3 FGFR2 ZNF318 PRKDC H3C13 VHL CERT1 EPS8 FLCN PIK3CG SYK RASEF SHQ1 SGK1 JAK3 SOS1 KMT2D NCOA3 DICER1 TRAF7 FYTTD1 DGUOK IKZF1 MTUS1 CRTC1 MERTK BRIP1 HLA-C PTPRD APC H3-3A PHOX2B B2M TNC FOXA1 GATA1 TAF15 GSTA1 KLF4 ZNF703 ASXL2 MEF2B IL10 RARA PAX5 PMS2 RBM10 NMD3 PAK5 BLM MAP2K4 VPS36 BCL10 NSD3 MAP2K1 SLC5A8 GPS2 CDKN1B CDH1 EXOSC1 STK11 EPHA7 NT5C2 KNSTRN AKT1 NTRK1 CCDC6 HECTD2 SNCAIP ATR SOX10 BCR H3C6 FANCF WT1 OR7C1 AXIN1 FANCL DUSP4 TYRO3 DOP1B MNDA ETV5 CTNNB1 PPP2R1A SLC34A2 TSC1 BTK SF3B1 IRF2 KDR NF2 CUL4A CDA PTCH1 FANCE H3C10 ATRX CCNE1 MYB USP40 ASPSCR1 ARID1B UBR5 CARM1 CD74 DHX30 RRM1 CHEK2 ERCC5 CYP4F12 ABL1 PTP4A1 MAF PIP5K1A RECQL BRCA2 CTCF HNF4G UMPS SLCO1B3 AXIN2 NFE2L2 SESN2 DNMT3B NBN MYCL ERCC3 DAXX SESN3 XRCC1 ARID2 CALR GATA2 CYLD AKT3 FGFR4 EGFL7 INPPL1 BTG1 FGF12 GSTP1 CCNQ SESN1 MGA SHOC2 TIMM17A RPS6KB2 FANCD2 PTPN11 FGF6 FGF10 KIT FGF19 MICU3 CDKN1A CCND3 TAP2 INHA CPSF7 CUL3 GMCL1 CREB5 IL7R WDR70 PPP6C BABAM1 HDAC1 PBRM1 GNAQ TMEM127 NOTCH1 TOP2A SLX4 BCL2L1 FANCG RAD52 CARD11 NCOR1 SOD2 DROSHA PPP4R2 BCOR EED CDKN2C SLC7A8 ETV6 NUTM1 PAK1 LATS1 BMPR1A PRSS8 CD70 TEK CYP2C19 KDM6A IKBKE SLC45A3 RXFP2 FOCAD PPL ADGRA2 TP53BP1 RAF1 H2BC5 AMER1 CRLF2 RICTOR MALT1 CD276 PLAG1 MTRR NQO1 H3-4 BCORL1 ROS1 TACC3 KRAS BRAF FUBP1 POLE VIRMA MAML2 LTK PGM2 MLH1 CYBA CCND2 RUNX1T1 PRCC PIK3R3 MAP2K2 XRCC2 PIK3R2 TSHR SND1 MRPL1 RTEL1 PRDM14 STK40 SMC6 MTHFR EPCAM DIS3 CHD2 RAC1 GNA11 RYBP MTR CBL CCND1 COP1 IRS1 IGF2 SH2D1B SH2B3 CREBBP FRS2 MEN1 GABRA6 SLC30A5 STAT4 INPP4B GREM1 NUF2 AXL PRKN MYC NCOA4 XPC RAD50 GATA6 SPRED1 SDHC RPS6KA4 MPL ELF3 MDM4 PARP1 TFE3 TRIM33 GNG12 TATDN2 CREB1 UGT1A1 ELOC PDGFRB XIAP ARAF NKX3-1 CSDE1 PREX2 ALDH2 NTRK2 CSF3R SPINK1 HSD3B1 ATF1 GLI1 P2RY8 RANBP2 GID4 EPHA3 POU5F1 ANKRD11 SMAD4 CD79B LMO1

Column: jbc-23-373-s006.xls-jbc-23-373-s006-Unnamed_1
Caption: were from tissue samples while the remaining 4 (17.29%) were from peripheral blood samples (**Supplementary Table 6**)  Supplementary Table 6Identified copy number variants from 87 samples
Genes (43): ABL1 JUN ROS1 CDKN1A TSC1 IDH2 RB1 AKT3 CDK12 POLD1 HRAS NF2 CHEK2 FGFR1 ERBB2 PTEN CCND3 NOTCH1 SMO TSC2 CTNNB1 RICTOR MET JAK1 AKT1 NF1 STK11 BCL2 AKT2 CDKN2B FGFR2 PDGFRB ERBB4 CCND1 MUTYH CDKN2A BRCA1 MTOR HGF ESR1 GNAS EGFR MYC
